Gene lists read by software from the paper's tables and supplementary files (Rummagene). Names were converted to human gene symbols, whatever the organism studied; row order is not kept.

Genes (22): CD80, F5, RLN2, F8, CENPX, NDUFA2, ATP5PF, ACKR2, F12, F9, F10, F3, ENPP3, USE1, UBA7, PLEKHM1, MAB21L3, DIO3, F2, F11, F7, DIO2
Column: 12935_2017_Article_392.nxml--Number
Caption: Meeting, PA, USA by automatic counting using NICE program. As a result, we identified **1**  Summary of protein kinase inhibitors suppressing mammosphere formationB1B2B3B4B5B6B7B8B9B10B11B12D1D2D3D4D5D6D7D8D9D10D11D12F1F2F3F4F5F6F7F8F9F10F11F12H2H3H4H5

Paper: PMC5307923
